Paper: PMC4290732
Gene lists read by software from the paper's tables and supplementary files (Rummagene). Names were converted to human gene symbols, whatever the organism studied; row order is not kept.

Column: 1752-0509-8-S4-S9-S1.xls-Chuang-TF2
Caption: We adopted/proposed eight performance indices to make a comprehensive performance comparison on **1**  Additional file 1Additional file 1.xls. This additional file provides the collected sets of predicted cooperative TF pairs (PCTFPs) from 14 existing algorithms in the literature  Click here for file
Genes (5): HSF1, SWI5, FOXO1, VANGL2, FOXG1

Column: 1752-0509-8-S4-S9-S1.xls-He-TF1
Genes (11): SRF, MSC, ECD, ACE2, LGALS4, METTL3, FOXO1, NRG1, FHL1, EGLN2, FOXG1

Column: 1752-0509-8-S4-S9-S1.xls-WangJ-TF2
Genes (5): FOXO1, SRF, SWI5, FOXG1, ACE2
